Paper: PMC11922831 (part 2 of 9)
Source: Rummagene, which extracts columns of genes from supplementary tables. Genes are given as human symbols even where the study used another organism, and not in the table's order.

Column: Table3.xlsx-Muscle_cells_DEGs-Unnamed_6
Genes (1159): ALDH1A2, ADGRG2, GNS, THSD4, C1orf54, PLXNA2, RALGPS2, ANXA4, HAS2, IGFBP4, EPHA7, ARHGAP26, SMOC2, MT-CO2, MAP2K1, RPL3, DDIT4, TGM2, MICAL3, NCK2, CCL7, NEDD4L, EXT1, ACTA2, RORA, LRMDA, NACA, GALNT18, SOCS2, PDE10A, HGF, ZFAND3, CCDC91, ANXA2, SMTN, RBMS1, RGS10, PDE1C, JAM2, LAMB2, PTPRD, TNFRSF12A, SH3KBP1, SLCO3A1, ARHGEF3, SUCLG2, MYOCD, SHROOM2, HSPA4, ANXA5, FOXF2, FBXL17, SORBS2, PDLIM3, SYNE2, MAML3, MARCO, ACTR3, LCA5, PCSK1N, UGCG, PTPRM, ZFP36, PDE4D, OLFML3, DIAPH2, ESYT2, SASH1, ECM2, BCAR3, CACNA2D3, FABP3, ROR1, ANKRD44, RPLP0, EPB41L2, LPP, DENND5B, ADAMTS6, GPC6, MAP4K4, SOX6, WFDC1, FGL1, DPYSL2, MT-CO1, CHN2, NTN1, FNBP1, CADM2, HSPB1, RPS14, KALRN, SLC38A2, P4HA2, TCF21, TMBIM6, TRPM7, PDE4DIP, EVL, RASL11A, CDK6, PLCB1, PTGS1, RPL19, SYNPO2, COL23A1, SH3BGRL, PDLIM4, AKAP12, PBX3, GNA14, VEGFD, ME1, CFI, ACTN1, CYTH3, ATP2A2, SNTB1, COL3A1, SFRP1, CAMK1D, MGP, RPL27, FAM78B, C1QTNF7, PDE1A, PLEKHA2, SBSPON, LNPEP, SDK1, COX6A2, PIEZO2, LMCD1, COL5A3, DSTN, STAT4, PDZRN3, RPL21, ABCA5, PDS5B, TNC, PAG1, PGRMC2, HMGCLL1, CCL19, CD109, DNAJB6, NFKBIA, CLIC4, MT-ND4, RPS12, ERBB4, ROR2, FAT3, RPL7, KCTD10, ZNF516, ATOSA, ODC1, RBMS3, APOLD1, RALYL, RASSF8, GFRA2, MOB3B, SCD5, SYNM, RPL8, GLUL, ATP10A, ATP5IF1, FRMD4A, ARHGEF17, LIPG, RBPMS, TBX5, TES, PDGFC, FBLN1, KCTD16, PLCB4, ABCA1, CDH13, GPX1, UST, CSRP1, VGLL3, COL6A3, PBX1, RPS21, CRIP2, RGS16, LEF1, FAM204A, ADM, SAT1, PPP1R14A, DENND2A, PRG4, ESR1, ADAMTS2, SERPINH1, RPL13A, RGS4, RPS4X, NFIB, MACROD2, SOSTDC1, MYH11, ARHGAP42, C3, HSD11B1, SORBS1, TMEM176A, TOX, FN1, STXBP6, MGST3, EIF4B, HECW2, SERINC5, MYLIP, PRKD1, SERF2, RPS13, SSR4, ENTPD1, RAPGEF4, DENND1A, PLD1, SEMA3C, TMEM37, SOD2, WDR86, RARB, MB, FRMD3, EPHA3, VEGFC, LRRFIP1, EIF1, MAP4K3, MYO7A, UBE2E3, IGFBP6, SLC22A3, MT-CYB, SLC25A6, PCMTD1, RPS6, CHSY3, HHIP, ADAMTS4, BCAM, AKAP13, RBFOX2, AJUBA, LAMC3, BTF3, TCF4, SORCS2, MBOAT1, GNAS, PABPC4, EPSTI1, CD151, PDE8A, FHOD3, CALM1, ZFPM2, CHN1, NAMPT, IER5L, RPL13, PARD3B, SYNE1, PTPRK, MRGPRF, DPP6, RCSD1, TINAGL1, CACHD1, MUL1, OGN, RPL9, MAP3K5, SLC25A13, KDR, NCOA2, MLLT3, LGALS3, OSTF1, RPL27A, NME2, PLEKHG1, RPS17, PCDH7, ITGA4, APLP2, EGFR, SYN3, ENPP2, NT5DC2, NRP1, COL1A1, ANGPTL1, AOC3, THRB, LAMA3, DBNDD2, FAM20C, SNX18, PDLIM5, RARRES2, CD79A, GAB2, DHRS7, DDR2, HIPK2, NFIC, ENOX1, ARHGAP15, PCOLCE, RPSA, PLAU, IFT27, ARHGEF7, NUCB2, SLC43A3, SIK2, SEPTIN4, FNIP2, CNOT2, ANKS1B, ELN, CELF2, ARHGAP29, TLN1, DOCK1, RPL14, COXFA4L2, PLTP, PKD2, CLCC1, ASAH1, EPHA2, NHS, MYL9, BOC, EEF1A1, NAALADL2, IRAG1, MED13L, KIF5B, TSPAN2, TNIK, GRK5, ANOS1, RIT2, NDNF, MAP2, DAAM1, ALCAM, ALAS1, MAPK14, PRNP, CSGALNACT1, NLGN1, LPCAT2, MTFMT, VSTM4, MBNL1, EEIG2, UBB, ADK, DOCK3, BTG2, RPS6KA5, IL33, DOK6, RASA3, AGMO, GCNT2, RBPJ, PPP1R15A, FKBP5, CCDC50, FAM227B, PIR, COL21A1, ADRA2A, FRMD4B, RFX6, CLIP1, RNF150, NTRK3, THY1, NWD2, COL1A2, PARD3, ASPN, ACTB, SRGAP1, METTL24, RACK1, RPS8, DGKH, ELAPOR2, ID1, DACH1, VCAM1, GNG11, SCG5, PHLPP1, WWP1, CACNA1C, DUSP26, KIF22, FILIP1, RHOB, JAK2, HIGD1B, MGLL, CCNY, MBOAT2, MSRB3, NDFIP1, TF, NRXN3, CNN2, PDGFD, HSP90AB1, OSBPL1A, MCU, RUNX1, EMID1, MT3, ITGA8, SGO1, PMEPA1, FILIP1L, SLIT2, JMJD6, DPYD, ELMO1, FGL2, BAG2, TMSB10, STAT3, PDZD2, ABLIM3, PPP1R12B, SKAP2, PEG3, PHACTR1, PLA2G7, CALCRL, EXOC4, EPS8, SERBP1, TANC1, GULP1, ZNF608, IGFBP7, ACTN2, FNDC1, RCAN2, SPEG, RPS25, LRCH1, ATRNL1, RPL12, RPS6KA2, SERINC3, SSB, ADGRF5, REM1, LDLRAD4, APOA1, APBB2, AGL, DGKB, EDNRA, COL8A1, TRPC6, RB1, KCNMA1, CDKAL1, GAREM1, POLR2H, DOCK4, LAMA2, MYLK, TGFBR3, UBA2, SLC10A4, HMCN1, MAP3K20, ADGRB3, TBX3, SLC36A4, COL16A1, RHOJ, RGS2, MYH10, PRRX1, EXOC2, NAP1L1, RGS6, TMEM47, TMCC1, RPS18, RPL32, VDAC3, ARID1B, PDZRN4, SLC2A4RG, CD47, STIP1, FAU, PTMA, ISG15, ITGA6, MYOF, RPL18, ROBO2, SGIP1, RAB23, COL12A1, PRSS23, LAMB1, NIBAN1, SSPN, PFN1, B2M, PSD3, JAG1, MSN, PEBP1, SLC2A13, HDAC9, PARVA, MAGI1, EIF4A1, CNBP, TNS1, SACS, MPC2, TANC2, DBN1, PIK3CA, SPARCL1, MPDZ, SLMAP, BBX, GRK3, MOB2, RAB13, SNTA1, MTUS1, RPL35A, PLS3, NPM1, GSTP1, MEIS2, CLIC1, GALK1, NET1, IGFBP5, SIPA1L1, ADRA1A, CAPS, NF1, CADM1, JARID2, TMC6, FAM13C, NTF3, GUCY1A1, MPRIP, PALLD, ROCK1, IMPDH2, C7, MFAP2, TMT1A, PDE6H, AMOTL1, ITGA9, SECISBP2L, CCND1, TPM4, ADAMTS1, SELENOP, GRIN2A, PPFIBP1, CCDC80, MDFIC, RPS11, CAST, SELENOM, ANKRD12, RPS5, FAM114A1, TAOK3, NRGN, GADD45A, LURAP1L, DAB2, NRTN, RNF145, MEF2A, RGS5, TFPT, DYRK1B, FAT1, COBLL1, EHBP1, RNASEK, C1S, MYH9, PKP4, VIM, RFTN1, ADCY2, PPP1R9A, ALKBH3, MT-ND3, MAML2, ZFP36L1, EEF1D, NPEPPS, ABCC9, CP, MIB2, ACTN4, EDIL3, CCK, KCTD12, VAMP5, BICD1, PDLIM2, PRTG, FMO2, RPS6KA3, NUPR1, MED12L, PCSK5, SEMA5A, PRDM6, EPAS1, EVA1B, TMEM65, TCF12, RRAS, UBAC1, LGALSL, S100A8, TOP1, NAA16, PCNX4, TIMP1, COL6A1, PTPRG, SCMH1, ITIH4, VPS13D, EGFLAM, DMPK, MT-ND5, ITGA1, CHD6, CDO1, MALT1, FBN1, MAGI3, ZNF704, BNC2, RPS28, ADCY5, FARP1, DES, KANSL1L, SLC2A12, PIF1, BCAS3, CLEC3B, GAS6, ZNRD2, DNAJC1, AKR1B1, CRPPA, MAOA, DENND1B, PHLDB1, PYGB, RFTN2, GATA5, AUTS2, MYO16, PDE4B, CCSER1, ADGRE5, ARID5B, PPA1, ACTG1, SMYD3, SUPT3H, HSP90B1, PELI2, BCL2, ARHGEF12, COL4A6, DST, SSBP2, FIS1, DDX24, NMU, UNC5C, SLC4A4, CYRIA, MYO1B, FBXO9, ABI3BP, MT-CO3, EREG, MAGI2, MACF1, PAM, CTNNA3, CHCHD10, PAMR1, COL4A2, TNFSF15, KIF26B, KHDRBS3, TBX2, PDGFRB, COLEC12, GRAMD2B, MSANTD3-TMEFF1, TAGLN, NEXN, TENM1, PTPN13, SMC6, ITPR2, ASAP1, FGFR1, STARD13, GREM2, ARHGAP6, SPTBN1, PIK3R1, APP, MICU2, TPM2, SVEP1, MEIS1, RPS15, HSP90AA1, MYO18B, ASPH, TPPP3, LMO4, HSPB8, PDE3A, MTHFD2L, RPL11, ROBO1, DPYSL3, RABAC1, SNRPD2, STK38L, DGKI, DNAJA1, MARCKS, SLIT3, DOCK10, GJC1, TUT7, SERPINF1, THBS1, DBI, CAP2, CCBE1, GABARAP, POSTN, ANO6, WWTR1, PALMD, MECOM, MYRFL, MRPS6, GCSH, SNX29, TPM1, ADAM9, BACH2, CD44, JAZF1, FAM162A, TCAP, KLF6, TSHZ2, PRUNE2, CBLB, STAU2, PRICKLE2, VCF1, DCBLD1, EGR1, AFF3, TXNIP, CAVIN3, ARPC3, MYO10, RERG, ARB2A, LDLR, ADGRL3, CCNI, RAB27B, ACACA, S100A5, ANK2, RDX, PMP22, ISM1, COL13A1, CCN1, PLPP3, SETBP1, SGCD, RSPO2, ST7, FAM162B, CD2AP, COL14A1, BAZ1A, SUCO, LRP6, PTEN, CCN3, QTMAN, ADIRF, MSRB1, CCDC3, CAMSAP2, ST8SIA1, SYNC, F3, BLTP1, TPI1, SOX5, NOX4, AK1, GPM6B, SPECC1L, PGF, LTBP1, GUCY1A2, F2R, MPZL1, GADD45B, NDUFS8, COL4A1, NTN4, MICAL2, RPS10, CKM, RPS15A, CLU, CRYAB, SNED1, NR4A1, RPL28, AFDN, COX4I2, NDRG2, DCN, IRF1, SVIL, CHD9, RPL7A, IL6ST, DPT, GOT1, RPL15, ABLIM1, FXYD1, SNRPG, TRPC3, ANKRD29, CNN1, RAPGEF2, THSD7A, PHEX, ID4, MYOM1, ETS1, PRKCA, CRIP1, RPS27A, UBA52, PARK7, SEC24D, GDA, HS3ST3A1, KCNQ5, MAMDC2, KCNT2, LAMA4, PTPN4, GRM7, CDH4, HIF1A, CCDC170, LBH, AGAP1, CACNA2D1, TACC1, ARHGAP45, CLTB, SH3RF1, BCHE, ANTXR1, FBXO32, NFIA, OSMR, PLXNA4, IL1R1, SEPTIN11, TMEM131, TBC1D1, ARHGAP24, PLXDC2, ABHD17B, NCOA1, CAMKMT, FAM13A, ME3, PLEKHH2, SQOR, PRKAR2B, MT2A, ARHGAP20, HECTD4, ADAMTSL3, DGUOK, RPL10A, LMO7, KANSL1, ICAM1, MEGF6, PCDH18, LPL, TM9SF2, RPL36AL, SGCG, P4HA1, SMAD6, NR3C1, GPATCH8, RPS3A, NR2F2, ATXN7L1, ACAT1, TNFSF10, HMGN3, FHL2, DOCK9, CYBRD1, CHRM2, RRAD, FHL1, CAV1, MCM3, ADGRL2, GPHN, AP1S2, GRID2, MAP4K5, ELL2, LIMA1, ADD3, WDR62, BICC1, SPATS2L, SYNDIG1, HERC1, INPP4B, CACNA1D, ZEB2, KIDINS220, ARHGAP32, COL4A5, RAMP1, FERMT2, HELB, NUFIP2, JUND, GSN, CAVIN4, NKAIN3, AKAP6, SIN3A, FGF7, RPS26, GUCY1B1, UACA, SPINK2, MYBPC1, KAT6B, PTGDS, SGCZ, KLHL29, AQP1, RPS27, ZNF609, ACSS3, TUSC3, RNLS, RIMS1, TTC28, THBS3, PRDX6, TPK1, MAN1A2, MAP1B, RPS24, CSTB, VMP1, ATF3, GSTO1, STRN3, DNAJB1, RPL34, NEGR1, ZBTB16, ATP8B4, WLS, AIG1, TPT1, GOLIM4, CA2, NANS, KRT18, PDE5A, IL17B, PLXNC1, SLC8A1, CREB5, MFAP5, ELL, SPPL3, RPL23, BTBD9, RPL35, PLOD2, MT-ATP6, RPS23, PRKG1, ZNF326, HPSE2, HSPA8, TIMP3, SLC2A3, RPL22, CARMIL1, FXYD6, ARHGAP17, COL6A5, LIMCH1, PHACTR2, EMP3, MTUS2, SBF2, C1R, FGF18, LMNA, LOXL1, C6, DTNA, PLEKHA5, RYR2, PIP4K2A, NFIX, FYN, ATRX, LAP3, BMP5, SGMS2, PPP1R12A, NCKAP5, USP25, ENTREP2, LRRFIP2, IGF1R, AFAP1L2, UVRAG, HSPH1, SSH2, PGM5, PREX2, APOE, RPS7, EEF1B2, RNF144A, LTBP4, GHR, RPL22L1, NEDD9, ARHGAP28, NPNT, CDK14, FLNA, PLPP1, PLN, COL5A2, CASK, PCBD1, SPARC, NAV2, SPCS3, RPL5, RPL24, ADGRG6, TBL1XR1, NR2F1, YAP1, EFEMP1, MFAP4, RPS3, MNDA, ARHGAP10, MYO6, PCDH17, VCAN, ACTC1, ARHGDIB, MTA1, FMN2, PNCK, DLC1, CCDC102B, SLC9A9, PRDX1, SEC61G, ERRFI1, DMD, TMEM108, PARP8, REV3L, CTSC, LDB2, SCN9A, FBXW7

Column: Table5.xlsx-CCL13_macrophages_vs_AM-List_of_differentially_expressed_genes_between_CCL13_macrophages_CL1_and_C1Q-_alveolar_macrophages_CL2_generated_using_DESeq2
Genes (657): MEIS1, CACNB2, POU2F2, CABLES1, P2RY14, APPL2, FGFR1, ENPP6, ZNF618, PLEKHA2, TFRC, SH2B3, ACOXL, RGS4, SPNS3, GPR157, GPR84, HDGFL3, PGPEP1, LRRK1, NLK, PTPN13, KIF1B, TIMELESS, JAML, DPEP3, ZC2HC1A, VMP1, MSH6, CEP68, MAP3K1, PLEKHA5, ARSG, FBXO32, SPATS2L, DENND2B, SGPP1, DMXL1, TNK2, REPS2, TGFBRAP1, SCTR, AOPEP, TNFSF8, DPY19L3, PMP22, RCBTB2, NAV1, MYL4, CYRIB, FCHSD2, FANCC, ANK2, KCNQ1, MLXIP, CDC27, CCL8, DENND1B, LRRC27, CCL7, SMG8, CDK6, HOPX, STX7, DOCK8, PAQR3, CLCA2, CLCA1, CACNA1C, ASPH, CD22, KANK2, TEC, PDGFC, ASAP1, PLXND1, PHIP, FBP2, ZNF609, ZFPM2, MMP12, SLC27A6, PLTP, IL1R1, ZNRF3, PSPC1, MIER2, ITGAM, METTL15, PRPS2, FAM43A, ZBTB44, HYCC1, ANGPTL1, SORL1, HPSE2, ATP8B4, TAGAP, WWP1, NCOA3, PELI2, MAPK15, TET3, MED13L, MAF, AKAP13, ERBIN, TLR7, EDEM3, BMP2K, PDE7B, STAG1, PACS2, DTNA, B3GALNT2, PLXDC2, MAP2, EXPH5, MTHFD2, SENP7, SMAP2, RANBP9, UCP2, ZNF704, APBA1, SIAH1, SPRED1, ANKRD44, STMN3, EXOC5, MAP3K9, PLEKHM3, PTDSS1, SAMD12, CPNE5, NUP210, GHR, KIAA1549, NIPA1, KCP, OSBPL11, LCP2, MALT1, BCL2, ATXN2, FGL2, FCHO2, RASSF2, ASXL2, ENPP2, GDA, KLHL2, STARD13, CHD7, ACSS3, ATG7, BAZ2B, EIF4E3, CASS4, IFNGR1, MGA, SCMH1, TSPAN12, PAN3, SIRAL1, ZNF827, NCKAP5, SNX9, PYGO1, BMP2, NFIA, ADA2, GALNT10, PUM2, RBPJ, KEL, IL17RB, GAS7, TSPAN13, SLCO4C1, ILDR1, C1QC, FRY, MYRIP, PRIM2, ZMYM4, TMCC1, P2RY12, AFF1, IGF1, KLF12, SAMD4A, ENTPD1, TLN2, IP6K1, CCL14, MAP3K3, MCU, SH3GL1, PSIP1, CCDC141, ANKS1A, LPAR6, GASK1B, FAM13B, ZNF268, KIRREL3, PDGFB, ETV6, PIK3R1, NADK, RALGPS2, MED12L, PRKCA, PRKCI, HLX, PACSIN1, HMCES, MCM3, EPB41L1, ARID1A, H2BC18, BBX, CCND2, NUAK1, GTF2I, PARD3, ZBTB16, TLR1, SLC30A9, NR3C2, TLE4, GAS6, SMARCA2, RASA2, MS4A7, TTC1, ZNF366, STAG2, PACRG, EPB41L2, DBX2, DAPP1, HERC1, GYPC, SLC4A8, TPP2, FEM1C, CYSLTR1, FGD2, EHD4, CCR2, SLC9A9, ARHGAP8, FLT3, METTL27, NRIP1, RAD54B, FXYD6, HS6ST2, SERGEF, STAG3, VSTM4, RNF13, HSPB2, RELL1, TMCC2, EIF4G3, LMO4, CHD6, PITPNC1, TNRC6C, NXT2, RIPOR2, PIAS2, GNS, SMYD3, TMEM236, HPS3, AP1B1, SH3PXD2A, ZNF365, PRSS23, HGF, PDPN, ITSN2, UQCC5, ZFHX3, C1orf54, RAD51B, CCR5, STIM2, RUBCN, TMEM64, F11, CCL13, TMC2, DEPTOR, PTPRO, CAMSAP2, ETV5, EOGT, POLA1, DUSP6, SIVA1, C1QB, ITGA4, ABCG2, DCLK2, MEF2A, ECM2, RNLS, SLCO3A1, ZNF804B, PDE7A, EDN3, HEBP2, RERE, SLC36A1, CRYAB, SH3TC1, OPRM1, RNF157, SMAD5, RGS12, LYVE1, SKAP2, GNAQ, ARHGEF11, SSBP3, ARSB, FGD4, QTMAN, CSF1R, RUFY3, NDFIP2, TENT2, PTBP2, DIP2B, RNF2, ADGRF1, SRD5A3, DGKD, SLC4A7, ZNF470, EPS15, SUSD1, NT5C2, PDLIM4, TMEM175, TET2, PLD4, EXOC2, ATP6V0A1, MTCL2, PPP1R14A, CCL1, C1QA, PAK1, CAMKMT, TAB2, PLXNA2, SYNE3, RPGRIP1, ULK2, SLC7A8, ATP6V0A4, APOOL, EML4, PBX1, FNBP1L, NRP1, ATP11C, CLEC7A, ADGRA3, TLR10, RPS6KA3, IRF2BP2, ARHGAP6, CNRIP1, KLHL13, SYNDIG1, GAS2L3, TNFRSF11A, AGBL4, SERPING1, MAML3, RYR3, GABRR2, GLT8D2, RGS18, NAP1L1, ARHGAP26, MAP2K6, NFATC3, TCF12, ZNF711, ACAD9, TRIT1, MUC4, MANBA, SIN3A, TLR3, MYO1B, CTNND1, CDS1, PTPN21, FLI1, IL21R, RBKS, RAB42, ADAM28, FNBP1, PRDM5, ATP11A, KIAA1217, CCDC50, LRBA, ODC1, ADGRB2, NRM, ZBTB38, MIB2, KIF2A, DSTN, RASGRP3, RGL1, MTMR12, TPCN1, ADGRE2, C3, VAV3, DUS2, CALML6, UBL3, PHC3, FAH, KCNK13, CD83, HERC3, FAM91A1, TFEB, HGSNAT, BRD10, NMT2, MYO1D, ALOX15, NCOA2, ARHGAP24, ABCA5, VPS13D, TXNDC16, FUT8, SELENOP, GPR183, CYP7A1, DMXL2, STON2, CCDC146, IL6R, FOXP1, PKHD1, CARMIL1, AKR1E2, SLC2A5, WDFY3, CTDSPL2, NFATC2, ITGB5, FRMD4B, NCOA4, SPP1, PIP4K2A, PLCB4, RNFT1, AUH, TMEM52, RGS7BP, ATP10D, FAM184B, MYO5A, TRAF3IP3, ME3, IRF8, ID1, CX3CR1, HSD17B13, EED, INSIG2, PTPRJ, CPEB2, BRD8, ARRDC3, SYNGR1, IQGAP2, CCL24, MEF2C, MAP3K21, GRK3, ITGBL1, AFF3, UBE2E2, DOCK4, B4GALT6, USP12, MMP2, ELMO1, HAVCR2, CCND1, PCP4L1, RNF217, ODF2L, DISC1, MAT2A, BLNK, SH3KBP1, GPR65, INPP5D, RMDN1, UBE2E3, SEMA4A, NDP, PACS1, NIBAN1, TSPAN5, ARHGEF3, RHOBTB1, RXFP1, GNAI1, SPECC1, ZNF608, ZNF710, POC1B, CNTLN, ARG2, NPAS1, TCF4, ZFP36L1, CLIC5, RNASE4, ADAT1, PRKD3, PRDX2, SSH2, ARRB1, MILR1, HPGDS, MDFIC, CD180, TMEM117, MS4A2, ENPP3, SPRED2, ME2, NR4A2, EDA, PCMTD2, AFF2, LMBR1, PINX1, NPNT, RTKN2, CCDC150, TMEM71, SLC8A1, SAMSN1, HMGXB3, CD84, GLIS3, EGFL7, ZRANB3, SH3D19, PDXP, DDX3X, CMSS1, ABCC5, FILIP1L, RIN2, OTULINL, MRTFB, HDAC9, VLDLR, TMEM163, MAPK3, DOCK10, SH3BP1, SASH1, GPRC5D, DENND11, MVB12B, RASA1, STING1, PRKACB, PCDHGC3, DYNC1I1, PHF21A, XG, TNRC18, TRPS1, BCO2, C3AR1, BIN1, IL2RA, BMPR1A, HIPK3, USP8, EPHX1, TMEM132A, BNC2, MICU3, ZNF395, KLHL8, TFDP2, TMPO, PLA1A, ACOX3, ATP8A1, RPS6KA5, DTHD1, RNASEH2C, RGS1, ARHGAP22, RASL11A, ZNF567, SNX29, RNF144A, CALD1, CCDC158, EVL, CYP27A1, BLM, IDS, BMF, PPP1R9A, DGKH, SLC40A1, GAL3ST4, SLC12A2, TBC1D30, PKIB, ABLIM1, ARHGAP20, IGFBP4, ADGRF5, HFE, SESN1, PRKN, CD109, FAM169A, CD86, ADAM19, FRMD5, WDR3, PPP3CA, IL16, HHEX, STAB1

Column: Table5.xlsx-SLC27A6_vs_CCL13_macrophages-List_of_differentially_expressed_genes_between_SLC27A6_macrophages_CL1_and_CCL13_macrophages_CL2_generated_using_DESeq2
Genes (85): APOC1, DPCD, DRAM2, GSTP1, CTSD, CHI3L1, CTSA, MT2A, ANKRD6, MGST1, ADAM18, JMJD6, PDCD1LG2, PIR, SERPINB8, SLC27A6, LGALS8, PLD3, BASP1, DPP7, ASAH1, SLC44A1, LGALS1, SYNGR1, DHDH, C2, TRIM9, NYAP2, TREM2, NRP2, STOM, ITM2B, M6PR, CLU, BCL2A1, APOE, ST6GALNAC2, GLRX, SLC39A14, CYB561A3, CD2, FTL, FSIP1, LGALS3, VEGFB, TENM3, CTSC, CTSK, PLA2G7, SLC37A2, FTH1, TSPAN4, RNASEK, BACE2, LGMN, RRAGD, ID1, MMP2, UGCG, BLVRB, ARL4C, HVCN1, DNASE2, FAM167A, GPNMB, LAMP2, ACP5, BRI3, PSD2, CD63, PPARG, LRRC25, PTGR1, GGH, LACTB2, SLC1A3, LRPAP1, CREG1, CPEB4, PRNP, IL15, MPP1, PEBP1, GRN, CSTB

Column: Table5.xlsx-FN1_monocytes_vs_Monocytes-List_of_differentially_expressed_genes_between_FN1_monocytes_CL1_and_monocytes_CL2_generated_using_DESeq2
Genes (211): BCL2, FMN1, C2, ID1, DNMT1, LIMA1, PSMC2, GDE1, GNPDA1, TES, CAMK2G, TRMT112, PCBD1, NUDT14, CBX1, MAMDC2, TMOD2, PUS1, HAGH, CFAP298-TCP10L, COLEC12, METTL26, ABCG1, SPINT2, PSMG4, PDLIM1, NQO2, PACC1, PIH1D1, SELENOM, SRGAP1, SDF2L1, GPR183, CAMK1, CTSZ, ADRB2, CD9, AGPAT2, ANXA5, SLC1A3, LZIC, SAA1, PON2, CBLB, UROD, RILPL1, LGALS3, TMEM37, CISD3, CYBRD1, ITGAV, DNASE1L1, BCAP31, NAGLU, DBNDD2, ANXA2, MICOS13, OR1I1, YIF1B, PSD2, TREM2, FBP1, C1QA, YWHAH, SCPEP1, TCEA1, TGM2, GLDN, RGL1, ACADM, CCL17, SLCO2B1, C1QC, DAB2, ETFB, ME2, NME1, LMNB2, BCAR3, SEPTIN11, SYNGR2, DRAM2, RGS10, UBL4A, PDGFC, ACTN1, CACNB2, PPP1R14B, PDK4, CD109, ANXA4, EDF1, JPT1, ARHGAP6, DHRS3, CIITA, COMTD1, APOE, MANBA, TMEM106B, APOC1, STOM, ARHGDIB, NEDD8, PAXX, RSPRY1, NHP2, THRB, FSD1L, RIOK2, BRI3, LAP3, MACROD2, CCT6A, CLU, RANGRF, BBIP1, GNAS, RASGEF1B, PEPD, TENM3, CEP89, NDFIP1, ATP5IF1, KLHL42, HLA-DQB2, CLDN1, SPRED1, APPL1, CTSS, SLC44A2, CD163, COPE, PXDC1, NASP, DSE, GSTP1, LMNA, HACD2, VEGFB, PSMD8, ANKRD2, CTSK, RNASEK, SLC39A8, TNFSF13B, ALOX5AP, WDR27, CD63, UGDH, IDS, TMX4, CALM1, PHTF2, MRC1, CCL5, PHB1, PRDX1, HVCN1, CCDC47, IFI30, FLAD1, CTSC, ABHD12, RAI14, ACP5, CD84, TNS3, CD38, CXCL14, CPNE6, PSMA2, TOMM6, ATP5MC1, ZBTB38, DYNC1I2, GLO1, PDIA3, CSTB, POLR2K, LAMTOR4, SMC6, ABCA3, GNPTAB, CLIC2, ITGA6, PHPT1, CDK4, SOCS2, CSNK1G1, GPX1, ENPP2, PSMD7, PSMB9, MMP12, LGMN, FN1, NBEAL1, MSR1, MRPS6, BZW2, KCNN3, PEBP1, ZNRD2, SERPINB6, REX1BD, TMEM176A, DTWD1, MATK, PLEKHO1, THEM4

Column: Table5.xlsx-CD1C_monocytes_vs_Monocytes-List_of_differentially_expressed_genes_between_CD1C_monocytes_CL1_and_monocytes_CL2_generated_using_DESeq2
Genes (229): WHAMM, PRKAR2B, ADGRG6, ALOX5AP, PPP1R14A, HLA-DQB2, HPGDS, PNN, DISC1, TRAF5, GNAS, GPBAR1, FBP1, GPR183, ADRB2, TAGAP, TMSB10, CALHM6, ADGRA3, PHPT1, HOPX, GLO1, MYO1E, RXFP1, GNPTAB, KCNN3, LAMTOR4, BLNK, GLT8D2, MCOLN2, BCL2, UBL4A, PRDX1, PACC1, CCND1, RIOK2, PAK1, CENPE, FAM117B, ID1, AIF1, MAP4K1, PARP1, JAML, CCDC102A, SATB1, MRPS6, BCAR3, RGS1, PLCL1, CTDSPL2, NYAP2, PLCB4, CACNB2, IRF8, AKAP13, PLEKHO1, SEC11C, RGS18, C1QA, SLC9A7, TES, TEC, CD109, GPX1, AFF3, YWHAH, PRPS2, KLF12, MGAT4A, FEM1C, ARMC1, NFATC2, IDS, CCL5, FCRL4, TBCB, CD1C, YIF1B, BZW2, NPAS1, SELENOP, DNMT1, ZNF618, CSF1R, HMGN3, DIXDC1, AKAP11, SERPINB6, LMNA, ACTN1, TMEM64, PID1, MLXIP, SYNGR2, NHP2, TLR7, NME1, MRTFB, ZBTB18, SPINT2, SLC41A2, PUS7, SLCO2B1, CBFA2T3, CCR5, GLDN, ENPP2, SCTR, PDLIM4, CLIC4, WDR27, CAMK2G, LIMA1, KLHL42, UGDH, CAMK1, PLEKHA5, CLIC2, KCNK13, WHRN, TLR3, ME2, FUCA1, SPRED1, PKIB, DENND1B, CIITA, MLYCD, MMP12, TNFSF9, MACC1, PYCARD, TLN2, SEMA4A, KLRG1, C1QC, KCNN2, RASSF4, CTSZ, CTSC, ARL4C, NENF, TNFRSF13C, LTA4H, ITGAV, TNFRSF11A, GPRC5D, FLT3LG, CYBRD1, ZNF608, NUB1, ARHGDIB, SLCO3A1, RGS10, ARHGAP6, SNX29, OAT, RGL1, LPXN, HMGB1, TMEM163, TMEM132A, HPS3, PXDC1, PSD2, TMX4, GSN, DBX2, PHTF2, ZNRD2, APOC1, CCDC50, ZNF511, ANKRD2, ATP5IF1, FCER1A, NR4A2, TBC1D4, TM6SF1, MATK, RILPL1, CCDC88B, NUCKS1, ACAD9, FUCA2, MACROD2, CLDN1, CD84, PSMG4, TCF4, CCL13, PLXDC2, PIK3R6, PPP1R9A, IFI30, SESN3, JPT1, DHRS3, VKORC1, MACF1, IDH1, MTURN, PPP2R3C, ALCAM, RASSF9, COA8, HEBP2, NPC2, SDF2L1, PTPN21, TMEM37, CALML6, DNASE1L1, PLXND1, MRC1, COMTD1, IMMP1L, MYO1B, TPP2, PRKCA, SYNJ2, ACAT1, NASP, HOMER1, ZNHIT6, SAMD12, CCND2, NQO2

Column: Table6.xlsx-Lymphoid_cells_DEGs-Unnamed_6
Genes (1204): DNAJB11, SELENOF, TRAM1, ABCC4, BIN1, NFAT5, JCHAIN, ANKRD6, PPP2R5C, DIAPH1, ACP5, HERC3, HHEX, SMARCA5, SMAD3, HSD17B12, TOX2, STAU2, CHD2, AKAP13, DDOST, DAAM1, GNAQ, LPAR6, PPT1, ZBTB38, RALA, EEF1D, CIRBP, MUL1, GNAS, CD28, GSAP, ALAS1, TLE1, PRKCH, ICOS, PARP4, ATE1, CTNNA3, REV3L, APP, COQ10B, MYO1E, NCK1, ATP11B, RNF144A, HMGN3, CMC1, MED12L, PSMB2, RPL5, SELENOW, RPL19, EIF3H, COMMD3, LEF1, DOCK3, DOCK2, ADAM9, TNFRSF13B, TUBA1B, IFI30, PIK3R5, HYOU1, S100A8, CSF2, NME1, GABARAP, CASS4, PHACTR2, TESC, ANTXR2, VAMP8, EPAS1, MCUB, GIMAP8, OXR1, CPEB2, PPP1R15A, CSGALNACT2, PDIA3, FHIT, CCR7, P4HA1, EEIG2, ADGRG1, MBOAT1, IL18BP, BZW1, CXCR4, SYNE1, TXNDC12, DNAJC3, LYN, BCL11A, OSBPL8, PRDX4, FAU, TAB2, RPS28, STRADA, CLINT1, POU2AF1, RALGAPA1, REEP3, TXK, CD3D, NID2, VAMP1, GAB1, CRY1, MOV10L1, FCHSD2, MALT1, RPL7A, CD38, ARAP2, GPBP1, SGK1, BIRC6, TMEM37, MTDH, AKT3, TSPO, CABLES1, FAM107B, RPL11, ARHGEF3, ARHGAP45, SPINK2, MT-ND5, SNX29, FHL2, UBE2E2, CHMP2A, CD80, DIP2A, KLRG1, CEP120, WDFY4, PPP2R2A, GALNT2, SPIRE1, MAML2, SPIDR, GABARAPL1, ODC1, IL2RA, SUCO, TRA2A, SNRPD1, ATF6, CD3G, MEF2C, FLVCR2, TMCC1, LMNA, CAPN2, ANKRD12, SPI1, TMED3, SNRPG, ARIH1, PLCG2, USP12, SELL, CYSTM1, IQGAP2, HERC1, ORC4, HECTD1, PAG1, USP6NL, ELF1, BCAT1, SH2D1A, AHI1, HSPA4L, RESF1, FCER1G, HIKESHI, ARMC8, GLRX, DOCK10, ATP5IF1, PTPN1, KDM6B, ELOVL5, USPL1, CELF2, NCOA7, FYN, CAMK2D, RPS21, TNIP1, SLC9A9, TNF, RRAD, GAS7, EBAG9, MT-CYB, KLF6, PTGES, CDKN1A, OXCT1, LYST, RPLP0, DCUN1D4, GARIN1B, BTF3, SPATS2, LMAN2, RPL34, RPS6KA2, ADA2, RDX, SLC38A2, CLIC4, STK26, EIF3G, STK17A, INTS6L, LDLRAD4, RPS27A, CNOT9, SEC61B, CEBPZ, DNASE2, TRPM3, SKAP1, PTBP3, IL6ST, AK1, PFDN5, TNS3, ARL14EP, CLNK, INPP4B, CALR, CALCOCO2, DYRK1B, RASSF1, ARRDC3, SCFD2, PM20D2, SETBP1, TRIM22, RPS23, ZNF292, KCNQ5, IL18RAP, SEC11C, RBMS1, MCTP2, CACNA1D, ZCCHC7, ATF7IP, NAA16, TMBIM6, BAG2, HIF1A, HMGB2, KDM4C, PRLR, PRKAG2, SNX9, CMA1, MYO1B, REL, STX7, FCMR, SRGAP3, MED15, RNF19A, CYP51A1, HIP1, IL12RB2, UGCG, PLEKHA2, OSTF1, HTT, MT-ND1, MT-CO1, PDK1, FOXP1, TIAM1, SDF2L1, GATA3, IL18R1, XYLT1, CFL1, MZB1, KIT, ITGB1, NAALADL2, LYZ, CYTIP, TESPA1, TXNDC5, MVB12A, TAP1, MDM2, GLCCI1, HSPA4, EXOC6B, PRDM1, ZCRB1, ARPC5L, RUNX1, UTRN, EEIG1, SYTL3, ZDHHC14, SVIL, LRRFIP1, TPST2, LAMP2, METTL27, ITCH, EIF4E, SCML4, OSBPL6, KLF12, NR3C1, STAT3, STX10, DERL1, BBX, KLF3, PLCB1, TEC, NDRG1, CA5B, SPG11, RPL13, ACOXL, LGALS1, ACSL4, CREM, MAPK1, MYDGF, FES, CHD7, HLF, RNF130, ACOT7, SPATS2L, RPS24, RPS17, TUT4, JDP2, STT3B, TOMM70, IP6K1, CD40LG, RPL35A, OAS1, TIMP1, SNX2, ANKRD13A, TXNDC11, KIF5B, RFC1, CORO1B, AURKB, DSE, NFE2L2, SSR1, IL4I1, MINDY3, ZC3HAV1, SESN3, VAV3, SLA, MS4A1, WIPI1, PLIN2, TNFRSF4, ESYT2, PLEKHG1, TNFAIP3, IKZF1, SRP9, RPS12, TBC1D1, RUFY3, ADAM12, F2RL3, PAPOLG, CLIC1, SUMO2, TMEM156, IL7R, LCLAT1, EEF1A1, PSMB9, ATP6AP2, FKBP15, PIM1, DSTN, TNFRSF13C, PARP8, CHSY1, DIP2B, DNAJB4, SAMSN1, ABHD15, PAK2, IL17F, CD63, RARRES2, ZC3H14, RNF38, PRKCE, RORA, TPD52, FMR1, RAP2C, NPM1, TMSB10, SPCS3, EIF1B, SUPT4H1, CAPG, SNCG, MAP3K1, FURIN, CCR6, RAB31, DENND5A, RPS14, RPL14, JAZF1, SLC15A4, ARPC3, PLVAP, REM1, EIF3F, STT3A, RUNX2, NHSL1, RPL12, HAVCR2, ETFA, PDE4D, CCDC50, NSUN6, SMCHD1, JUND, SSR4, ENO1, SIPA1L1, NVL, RNF13, PTGS2, LCP1, ELOB, CD96, PABPC1, SNRPD2, MEF2A, EFR3A, CHD4, AMZ2, CDO1, MAML3, SH3BGRL3, CHST11, RCN2, EIF1, LGMN, CSTB, CD8A, PTPN12, SUB1, DNAJB1, ABRACL, GZMA, SCYL2, RCC1L, PTPRM, VIM, FDFT1, RIN3, HIVEP2, PTPRN2, CTPS1, RCAN1, PRDX6, CD74, EEF1B2, SLC6A6, FYB1, BTLA, PDIA6, NKTR, ATP5F1C, BICRAL, GYPC, PALM2AKAP2, TNFRSF18, RREB1, RACK1, RPL27, ETV6, MYO5A, CAT, VGLL4, MYO7A, LMAN1, PLEKHA8, DENND4A, SNX18, MAN1A1, GZMK, CD226, SLC7A5, TMEM131L, ADIRF, LIN52, LPIN2, HM13, FNIP1, STRBP, APBB1IP, GOLIM4, NOTCH2, WDR27, BLK, TNRC6C, TGFBR3, OCIAD2, RPS4X, CD69, TNIK, RIPOR2, RPS6, DNAJA1, PER1, S1PR1, RPS3A, SPRYD7, NEK9, CADM1, TBC1D8, EIF4G3, UBE2B, RPL36AL, UGDH, ARHGEF28, ARID5B, HELZ, RBM47, ARHGAP15, ATP10D, ZEB2, HSPA8, PCBD1, FNDC3B, RNF145, S100A5, USP11, FBXO11, PDE4A, HDLBP, RGS1, CCL3, BIRC2, GLS, DNAJA4, CD2AP, SEC61A1, INPP5F, RPS13, CD79A, ERLEC1, MACF1, IRF8, MYSM1, ANKRD44, DGKI, USP13, OPRM1, RPL15, INPP5D, NDEL1, RPS5, RCOR1, HDAC9, DDRGK1, CHCHD10, DIAPH2, CANX, PTPRC, ZNRF1, NFKBID, YEATS2, CLIC5, BAZ1A, TRAF3IP2, DOCK8, IRAG2, ITGA1, ST8SIA4, GRK3, TBC1D9, RPS10, TERF2IP, TRPS1, CCDC88A, RELB, RALBP1, PTPN6, NCOA1, NFKBIB, PI3, IL2RB, RPS8, MAN1A2, SERPINB6, ACTB, ATP10A, TTC28, PIK3R1, FOSL2, FKBP2, CNPY3, FAM241A, INTS4, TTBK2, REEP6, ST3GAL6, NCOR1, GPX1, SAT1, RPN2, BCL10, APRT, LLPH, SLC9A7, DBX2, NR3C2, PPA1, CD3E, RNASEH2B, MANBA, GPR183, JARID2, SETD5, NACA, CAPZA2, ZFAND5, PLCL2, CIITA, ETS1, HVCN1, BMP2K, ARHGAP26, MAP3K8, CCT2, CIMAP1B, FAM53B, SELENOM, SP140, HERPUD1, CACNB2, TSPAN5, SH3BP5, PRKACB, ABI3, COTL1, CD274, SLC4A4, CCNL1, SH3KBP1, HPS3, ITGB3, PLEK, ITPR2, RPS3, SRGN, TNRC6B, USP37, SNTB1, PDIA5, CD83, RPS25, UTP3, ANO10, CPNE8, CAMK4, IKZF3, MGAT5, RPN1, PDE3B, UAP1, GALNT10, CCNY, GPR132, TET3, NUPR1, FAHD1, LONRF3, NSMCE2, MPZL1, PIP4K2A, TCF4, RPL27A, RERE, XBP1, EGR1, RRBP1, EMP3, DUSP16, ARID1B, PDE11A, BAZ2B, MTSS1, ABTB3, CRLF3, EIF2AK3, ACTR3, RPS7, TRPC4AP, CASP4, CYLD, SLC41A1, QTMAN, PPP3CA, IL17A, MARK3, TBL1XR1, EIF4B, PICALM, PFN1, ERGIC3, NR4A3, RASGRP3, PPP2R1A, EPB41, NCR3, IQGAP1, RPL18, APC, RALGPS2, DTNBP1, CCL4, CCDC186, PLEKHO1, ZBTB16, RRAGD, STIP1, CALM1, SSBP2, GRAMD1B, POU2F2, PPP4R3A, RPL35, NADK2, RPL22L1, EXOC4, TMEM45A, NOP53, RELL1, LTB, CEP135, SPTBN1, RASAL2, TPT1, PLEKHA5, OPTN, CCL5, CTSZ, ABHD17B, NFKBIA, CRLF2, PTMA, ABCE1, MTPN, MVB12B, CHCHD2, YTHDF2, TFPT, MICAL2, PAX5, CBLB, RHEX, SH3YL1, TMEM208, RPL22, CD164, TMX4, SATB1, RABAC1, LDHB, CSNK1G1, MAPRE2, KMT2E, BRWD3, TCF7, PDE7A, CRTAM, SUPT3H, DAPP1, ITGB7, DBI, GRB2, RAPGEF2, ATP1B1, MLEC, DMD, MT-ND4, KLRK1, ITK, RPL28, S100PBP, RPL10A, PDE8A, RPL26, DYRK3, NUCB2, CATSPERT, CD7, STK38L, SQLE, AGPAT5, ESYT3, TNFRSF17, SPRED2, EBF1, EPSTI1, PPM1H, SLTM, RAP1GAP2, CASP3, STAP1, SLC4A7, TMEM131, EPRS1, PRKX, SLC44A1, LAMTOR4, CDR2, C1orf54, RPL32, UBASH3B, BRAF, ZNF326, CHN2, MANF, BACH2, HLA-DQB2, CASP12, RAB11FIP1, GADD45A, TJP2, RIDA, DENND1B, EED, BIN2, ITGAE, PIK3CG, MGLL, NEDD4L, PRKCB, ARFGAP3, GADD45B, ADD3, ACTG1, DNAH8, SNX30, GIMAP4, UBB, MAP2K3, PSENEN, EML4, ATP11A, FNIP2, VPS41, ANXA1, MT-CO2, PRKCA, KIAA1549, CACYBP, SURF4, MT-ND3, CLTA, ELMO1, PDIA4, MTAP, FOXN2, NFATC1, GALNT17, TMEM64, ZNF217, RPS11, CALML4, ARL5B, GOLGA7, CDK6, IGF1R, CTSS, HSPA5, CDK14, DOCK5, PGRMC1, SLAMF7, RASA3, NT5C, RBM39, RPL8, CISD3, GCH1, MT-CO3, EZR, CTC1, ARHGAP24, RPL13A, VCL, SMARCC1, G2E3, IL17RB, KCTD12, MT-ND2, SSH2, ARPC1B, GZMB, SH2D3C, NDUFB7, BLOC1S6, CABCOCO1, MBD4, ENTPD1, GGTA1, CARNMT1, ZNF622, MT-ATP6, NR4A1, DYNC1I1, EIF3K, SGPL1, LBH, RPL23, VPS28, FASLG, PDCD4, NSD3, ATP8A1, BCL2L11, SACM1L, TSC22D1, H2AC18, ITGAM, TSC22D2, CAB39, WDR7, CSNK1G3, SP4, ANKRD50, MCL1, RBPJ, CAMKK2, KLRD1, MYCBP2, CYRIA, IPO11, RPL24, MCU, PEBP1, ZDHHC20, ILRUN, UBA6, NR1D2, BANK1, TXNDC17, ITM2C, AUTS2, NRIP1, NCCRP1, COG6, IKZF2, MED13L, PTGDR, CCND2, ATXN1, BLNK, STMN1, RGS2, TIPARP, RPL9, PLAC8, ATP5MC1, PTPN22, ERO1B, BIRC3, SYNDIG1, UBA52, ELOA, STX11, FAS, RPL21, UQCC5, CTSC, DENND5B, DNAJB9, JAK2, PLCL1, CRELD2, RCAN3, SWAP70, DYNC1LI1, FNBP1, KMT5B, DOCK11, NBEA, RAPGEF5, HSP90AB1, DLG1, IL1R1, UBE2F, ZNF683, PLEKHM3, NAP1L1, YBX3, SIK3, MFSD6, NCOA2, MAP4K5, PPARG, FKBP5, CAMK1D, LCP2, RCAN2, RRAS2, LIMCH1, MAP4K4, FBXO21, BCL2A1, ARL4C, DNM3, ATP6V0E1, KIF13B, GNG2, RB1, SLC16A7, SERPINB1, SESN1, LGALS3, RPS18, MSRB3, SLC25A6, DERL3, KLHL15, PTPRB, KLRB1, STAT4, SSR3, STARD3NL, RAP1A, RGS10, CCNH, AP3M2, CD44, MAN2A1, BTAF1, PLAGL1, B2M, SP110, SNTB2, ZMIZ1, CCNI, ZBTB20, MARCHF1, ANXA2, IL33R, PLK2, OSBPL10, CTLA4, IGFLR1, TRAT1, ETNK1, RPSA, BTG1, ZFAND3, PTGER4, ETFB, ATP2B4, ANO6, GAPDH, PDE7B, FAM184A, RAB21, TGFB1, HSPH1, RPL3, EIF4A1, CLASP2, SRPRA, CKAP4, JMJD1C, RPL7, UVRAG, HNRNPLL, SYK, COX11, RABGAP1L, GNA13, PSD2, ADARB1, ZFP36, EMB, NFKB1, RASGRP2, CYTH1, MESD, TLE4, AOAH, TLE3, S100A11, GNG10, RPS26, SEL1L, STK17B, ARHGAP17, SPCS2, TBC1D5, DDIT4, PSMB1, CRIP1, TSTD1, NIN, CYBA, SKAP2, NDUFB2, KRT10, CHORDC1, OSTC, BTK, AHR, TOX, ACTN4, HSP90AA1, ENTREP2, SORL1, BCL11B, IL23R, ARFIP1, SEC24B, BCL2, GRAP2, UST, FOSB, ARB2A, XPO4, RPS15, IRAK2, ADK, ZNF706, CALM3, FGL2, RPS27, LRBA, ZCCHC2, FNDC3A, IL1R2, CSTA, CTSW, SPOP, RPS15A, CRYBG2, MAF, SMAP2, CD2, DOCK9, SSR2, AFF3, TGFBR2, GOLM1, CCR5, HSP90B1, MAPK6, IRF4, VPS13B, SEC14L1, LSP1, CD52, FCRLA, IRAK3, BHLHE40, PTP4A1, KRTCAP2, ATOX1, MKLN1, FKBP11, THEMIS, PXK, MBNL1, PPP1R12A, ZGPAT, SEC61G, PIK3AP1, GALK1, CNOT6L
